Paper: PMC12110402
Source: Rummagene, which extracts columns of genes from supplementary tables. Genes are given as human symbols even where the study used another organism, and not in the table's order.

Column: diagnostics-15-01183.nxml-Table_3-Breast
Genes (8): TP53, NSD3, RAD21, GATA3, AKT1, PIK3CA, MYC, MDM2

Column: diagnostics-15-01183.nxml-Table_3-NSCLC
Genes (7): MET, TP53, KEAP1, KRAS, ERBB2, EGFR, STK11

Column: diagnostics-15-01183.nxml-Table_3-GI
Genes (6): KRAS, TP53, SMAD4, APC, PIK3CA, NRAS

Column: diagnostics-15-01183.nxml-Table_3-Brain
Genes (8): MTAP, TERT, NF1, IDH1, PTEN, ATRX, EGFR, TP53

Column: diagnostics-15-01183.nxml-Table_3-Sarcomas
Genes (8): CDK4, MDM2, EWSR1, FRS2, RB1, TET2, ATRX, TP53

Column: diagnostics-15-01183.nxml-Table_3-Others
Genes (7): TP53, BRAF, PIK3R1, CCNE1, MYC, TERT, KRAS
